Paper: PMC12343259
Gene lists read by software from the paper's tables and supplementary files (Rummagene). Names were converted to human gene symbols, whatever the organism studied; row order is not kept.

Column: fonc-15-1555858.nxml-Table_2-Gene
Genes (6): DLAT SEC14L3 PDHB CDKN2A FDX1 PDHA1
